Paper: PMC7381123
Source: Rummagene, which extracts columns of genes from supplementary tables. Genes are given as human symbols even where the study used another organism, and not in the table's order.

Column: fimmu-11-01466.nxml--Antigen
Caption: Based on the adjusted Threshold Min and default Threshold Max in the MCDTM viewer (**Table 3**)  The estimated signal-to- background ratio of the antibodies in the optimal staining protocolCD3CD4CD5CD7CD8aCD11cCD20CD27CD28CD31CD38CD45_1CD45RACD45ROCD56CD57CD68CD69CD103CD117CD123CD127CD161CD163Collagen ID2-40VimentinE-CadherinHLA-DRKi-67α-SMACD122DNA1FOXp3CD45_2DNA2
Genes (20): IL3RA CD7 IL2RB CD27 CD28 CD5 DNA2 PECAM1 CD38 ITGAE CD163 CD4 CD69 IL7R KLRB1 CD68 PDPN B3GAT1 KIT NCAM1
